Paper: PMC7273663
Source: Rummagene, which extracts columns of genes from supplementary tables. Genes are given as human symbols even where the study used another organism, and not in the table's order.

Column: 40104_2020_Article_465.nxml--Unnamed_0
Caption: The relative mRNA abundance of ACOX1 was significantly reduced by GTE supplementation (Table **7**)  Relative mRNA abundances of genes of the lipid metabolism (β-oxidation, lipogenesis, VLDL assembly) and ketogenesis in the liver of cows fed the control diet or the control diet supplemented with green tea extract (GTE) in weeks 1, 4 and 7 of lactation1ConGenes of β-oxidation2ACADMACOX1CPT1AGenes of lipogenesis2SREBF1ACACAFASNGenes of VLDL assembly2APOBMTTPGenes of ketogenesis2ACAT1HMGCS2HMGCL
Genes (11): ACACA, ACADM, ACAT1, ACOX1, APOB, CPT1A, FASN, HMGCL, HMGCS2, MTTP, SREBF1

Column: 40104_2020_465_MOESM1_ESM.docx-0-Gene; 40104_2020_465_MOESM1_ESM.docx-0-Gene_1
Caption: determined by qPCR: Acetyl-CoA carboxylase (ACACA), acyl-CoA dehydrogenase medium chain (ACADM), acetyl-CoA acetyl transferase **1**  Additional file 1 Table S1. Characteristics of gene-specific primers used for qPCR analysis in liver
Genes (38): ACACA, ACADM, ACAT1, ACOX1, APOB, ATF4, BAK1, BAX, CASP3, CASP8, CAT, CCL2, CP, CPT1A, CRP, DDIT3, DNAJC3, EDEM1, EEF1A1, FASN, GPX1, H3-3A, HERPUD1, HMGCL, HMGCS2, HP, HSPA5, IL1B, MT1A, MTTP, NQO1, PDIA4, PTGS2, RPL12, SOD1, SREBF1, TNF, UGT1A1
